Gene lists read by software from the paper's tables and supplementary files (Rummagene). Names were converted to human gene symbols, whatever the organism studied; row order is not kept.

Genes (12): ERCC2 GSDMA CASP8 DMRT2 NUDT2 PPP1R13B COL4A3 STEAP3 CIDEB CRADD IRF1 CYLD
Column: MI2015-479123.nxml--Downregulated
Caption: that eight apoptosis related genes were upregulated, while twelve apoptosis related genes were downregulated (**Table 1**)  MicroRNA-208a upregulated or downregulated genes involved in apoptosisGeneBAXBOKC9ERN1HIPK2HMOX1HRAS1WNT7B

Genes (7): HMOX1 ERN1 BAX WNT7B BOK HIPK2 C9
Column: MI2015-479123.nxml--Unnamed_4

Paper: PMC4673358
